Paper: PMC9758034
Source: Rummagene, which extracts columns of genes from supplementary tables. Genes are given as human symbols even where the study used another organism, and not in the table's order.

Column: 12014_2022_9386_MOESM6_ESM.xlsx-Tabelle1-Genes
Caption: well as oxidative stress defence (e.g. catalase (CAT), peroxiredoxin-1 (PRDX1), Myeloperoxidase (MPO); (Additional file **6**)  Additional file 6: Table S5. List of differentially abundant proteins in Pneumonia versus ARDS
Genes (2060): A1BG, A2M, AARS1, ABCE1, ABCF1, ABHD14B, ABHD16A, ABI1, ABI3BP, ABRACL, ACAA1, ACAA2, ACAD9, ACADM, ACADSB, ACADVL, ACAP2, ACAT1, ACAT2, ACE, ACIN1, ACLY, ACO1, ACO2, ACOT13, ACOT7, ACOT9, ACP1, ACSL1, ACSL3, ACSL5, ACTA1, ACTBL2, ACTG2, ACTL6A, ACTN1, ACTN4, ACTR1A, ACTR2, ACTR3, ACY1, ACYP1, ADAM10, ADAR, ADD1, ADD2, ADD3, ADGRE5, ADH1B, ADH5, ADIPOQ, ADIRF, ADK, ADPRS, ADRM1, ADSL, ADSS2, AEBP1, AFM, AGER, AGFG1, AGR2, AGR3, AGRN, AGT, AGTRAP, AHCY, AHNAK, AHSA1, AHSG, AHSP, AIF1, AIFM1, AIMP1, AIMP2, AIP, AK1, AK2, AK3, AKAP12, AKR1A1, AKR1B1, AKR1C3, AKR1E2, AKR7A2, ALAD, ALB, ALCAM, ALDH16A1, ALDH1A1, ALDH1B1, ALDH2, ALDH3A2, ALDH4A1, ALDH6A1, ALDH7A1, ALDH9A1, ALDOA, ALDOC, ALOX5, ALOX5AP, ALPL, ALYREF, AMBP, ANG, ANK1, ANKFY1, ANP32A, ANP32B, ANP32E, ANPEP, ANXA1, ANXA11, ANXA2, ANXA3, ANXA4, ANXA5, ANXA6, ANXA7, AOC3, AP1B1, AP1G1, AP1M1, AP1S2, AP2A1, AP2A2, AP2B1, AP2M1, AP3B1, AP3S1, APCS, APEH, APEX1, API5, APMAP, APOA1, APOA2, APOA4, APOB, APOC1, APOC2, APOC3, APOD, APOE, APOF, APOH, APOL1, APOL2, APOM, APOO, APRT, AQP1, AQP4, ARCN1, ARF4, ARF5, ARF6, ARFGAP2, ARFIP1, ARG1, ARHGAP1, ARHGDIA, ARHGDIB, ARHGEF1, ARHGEF2, ARL3, ARL6IP1, ARL6IP5, ARL8B, ARPC1B, ARPC2, ARPC3, ARPC4, ARPC5, ARPC5L, ARRB1, ASAH1, ASB6, ASL, ASPH, ASPN, ASS1, ATG3, ATG7, ATIC, ATL3, ATOX1, ATP13A1, ATP1A1, ATP1B1, ATP1B3, ATP2A2, ATP2B4, ATP5F1A, ATP5F1B, ATP5F1C, ATP5F1D, ATP5ME, ATP5MF, ATP5MG, ATP5PB, ATP5PD, ATP5PF, ATP5PO, ATP6V0D1, ATP6V1A, ATP6V1B2, ATP6V1C1, ATP6V1E1, ATP6V1F, ATP6V1G1, ATP6V1H, AZGP1, AZU1, B2M, BAG2, BAG3, BAG6, BANF1, BASP1, BAX, BCAM, BCAP31, BDH2, BGN, BID, BKGD, BLMH, BLVRA, BLVRB, BOLA2, BPGM, BPI, BRK1, BROX, BSG, BST1, BST2, BTN3A3, BUB3, BZW1, C10orf67, C11orf96, C1QA, C1QB, C1QBP, C1QC, C1R, C1RL, C1S, C1orf116, C2, C3, C4A, C4B, C4BPA, C4BPB, C5, C6, C7, C8A, C8B, C8G, C9, C9orf40, CA1, CA2, CA3, CA4, CAB39, CACYBP, CAD, CALCRL, CALD1, CALM3, CALR, CALU, CAMK2D, CAMP, CAND1, CANX, CAP1, CAPG, CAPN1, CAPN2, CAPNS1, CAPRIN1, CAPS, CAPZA1, CAPZA2, CAPZB, CARHSP1, CARM1, CARS1, CASP1, CAST, CAT, CAV1, CAV2, CAVIN1, CAVIN2, CAVIN3, CBR1, CBX3, CCAR2, CCDC124, CCDC47, CCDC6, CCS, CCT2, CCT3, CCT4, CCT5, CCT6A, CCT7, CCT8, CD14, CD151, CD163, CD34, CD36, CD38, CD44, CD47, CD53, CD55, CD58, CD59, CD5L, CD63, CD74, CD81, CD82, CD9, CD93, CDC37, CDC42, CDC5L, CDH1, CDH13, CDH5, CDIPT, CDK5RAP3, CDS2, CEACAM6, CEMIP2, CES1, CFB, CFD, CFH, CFHR1, CFHR2, CFI, CFL1, CHCHD3, CHMP4A, CHMP4B, CHORDC1, CHP1, CIAPIN1, CIRBP, CISD1, CISD2, CKAP4, CKB, CLDN5, CLEC3B, CLIC1, CLIC2, CLIC3, CLIC4, CLIC5, CLINT1, CLIP1, CLTA, CLTB, CLTC, CLU, CMBL, CMPK1, CMPK2, CNBP, CNDP2, CNN1, CNN2, CNN3, CNOT12, CNP, CNPY2, CNRIP1, COASY, COL12A1, COL14A1, COL18A1, COL1A1, COL1A2, COL3A1, COL4A1, COL4A2, COL6A1, COL6A2, COL6A3, COL6A6, COLGALT1, COMMD10, COMMD3, COMMD6, COMT, COPA, COPB1, COPB2, COPE, COPG1, COPS2, COPS3, COPS4, COPS5, COPS6, COPS8, COPZ1, CORO1A, CORO1B, CORO1C, CORO7, COTL1, COX4I1, COX5A, COX5B, COX6B1, COX6C, COX7A2, COX7C, COXFA4, CP, CPA3, CPB2, CPN1, CPN2, CPNE1, CPNE3, CPOX, CPPED1, CPS1, CPT1A, CPT2, CREB1, CRELD2, CRIP2, CRISP3, CRK, CRKL, CRLF3, CRP, CRYAB, CRYZ, CS, CSDE1, CSE1L, CSK, CSNK2A1, CSNK2B, CSRP1, CSRP2, CST3, CSTA, CSTB, CTNNA1, CTNNB1, CTNND1, CTSA, CTSB, CTSC, CTSD, CTSE, CTSG, CTSH, CTSL, CTSS, CTSZ, CTTN, CUL1, CUL2, CUTA, CYB5A, CYB5B, CYB5R1, CYB5R3, CYBB, CYBRD1, CYC1, CYCS, CYFIP1, CYRIB, CYSTM1, CZIB, DAB2, DAD1, DAG1, DARS1, DAZAP1, DBI, DBNL, DCN, DCPS, DCTN1, DCTN2, DCTN3, DCTN4, DCUN1D1, DCXR, DDAH1, DDAH2, DDB1, DDI2, DDOST, DDT, DDX1, DDX17, DDX19B, DDX39B, DDX3X, DDX46, DDX5, DDX6, DECR1, DEFA1, DEK, DENR, DERA, DERL1, DES, DHRS7, DHX15, DHX9, DIABLO, DIAPH1, DLAT, DLD, DLST, DMBT1, DMTN, DNAJA1, DNAJA2, DNAJB1, DNAJB11, DNAJB2, DNAJB4, DNAJC13, DNAJC3, DNAJC7, DNM1, DNM1L, DNM2, DNPEP, DNPH1, DOCK2, DPM3, DPP3, DPT, DPY30, DPYSL2, DPYSL3, DRAP1, DRG1, DSTN, DTYMK, DYNC1H1, DYNC1I2, DYNC1LI2, DYNLL1, DYNLRB1, DYNLT3, DYSF, ECH1, ECHDC1, ECHS1, ECI1, ECI2, ECM1, ECPAS, EDF1, EEA1, EEF1A1, EEF1A2, EEF1B2, EEF1D, EEF1G, EEF2, EFEMP1, EFHD2, EFTUD2, EHD1, EHD2, EHD3, EHD4, EIF1, EIF2AK2, EIF2S1, EIF2S2, EIF2S3, EIF3A, EIF3B, EIF3D, EIF3E, EIF3F, EIF3G, EIF3H, EIF3I, EIF3J, EIF3K, EIF3L, EIF3M, EIF4A1, EIF4A2, EIF4A3, EIF4B, EIF4G1, EIF4G2, EIF4H, EIF5, EIF5A, EIF5B, EIF6, ELANE, ELAVL1, ELMO1, ELOB, ELOC, EMC1, EMD, EMILIN1, EMILIN2, EML1, EML2, EML4, ENDOD1, ENG, ENO1, ENO2, ENTPD1, EPB41, EPB41L2, EPB42, EPCAM, EPHX1, EPRS1, EPS15, EPS15L1, ERAP1, ERGIC1, ERH, ERLIN1, ERLIN2, ERO1A, ERP29, ERP44, ESD, ESYT1, ESYT2, ETF1, ETFA, ETFB, ETHE1, EVPL, EXOC3, EXOC8, EZR, F11R, F12, F13A1, F2, F9, FABP1, FABP5, FAH, FAM120A, FAM3C, FARSA, FARSB, FAS, FASN, FAU, FBL, FBLN1, FBLN2, FBLN5, FBN1, FBP1, FBXO7, FCER1G, FCGR3A, FCN1, FCN3, FDPS, FEN1, FERMT2, FERMT3, FGA, FGB, FGG, FH, FHL1, FHOD1, FIS1, FKBP10, FKBP11, FKBP1A, FKBP2, FKBP3, FKBP4, FKBP5, FKBP9, FLII, FLNA, FLNB, FLNC, FLOT1, FLOT2, FMNL1, FN1, FN3K, FN3KRP, FSCN1, FTH1, FTL, FUBP1, G3BP1, G6PD, GAA, GALE, GALK1, GALM, GALNT2, GANAB, GAPDH, GARS1, GART, GBE1, GBP1, GBP2, GC, GCA, GCLC, GCLM, GCN1, GDI1, GDI2, GET3, GFPT1, GFUS, GGCT, GGH, GIMAP1, GIMAP4, GIMAP5, GIT2, GLG1, GLIPR2, GLO1, GLOD4, GLRX, GLRX3, GLS, GLUD1, GLUL, GM2A, GMFB, GMFG, GMPPA, GMPPB, GNA11, GNA13, GNAI2, GNAI3, GNAQ, GNAS, GNB1, GNB2, GNB4, GNG12, GNG5, GNPDA1, GNS, GOLIM4, GORASP2, GOT1, GOT2, GPD1L, GPD2, GPI, GPNMB, GPRC5A, GPS1, GPX1, GPX3, GRB2, GRHPR, GRIPAP1, GRK2, GRN, GRPEL1, GSDMD, GSN, GSPT1, GSR, GSS, GSTK1, GSTM2, GSTM3, GSTO1, GSTP1, GUK1, GUSB, GYG1, H1-0, H1-10, H1-5, H2AC21, H2AX, H2BC12L, H2BC26, H3-3A, H3-7, H4C1, H6PD, HACL2, HADH, HADHA, HADHB, HAGH, HARS1, HBA1, HBB, HBD, HBE1, HBG1, HBG2, HBQ1, HCFC1, HCLS1, HDGF, HDGFL2, HDGFL3, HDLBP, HEBP1, HEBP2, HEXB, HGS, HIBADH, HINT1, HINT2, HIP1, HK1, HK3, HLA-A, HLA-B, HLA-C, HLA-DPA1, HLA-DRA, HLA-DRB1, HLA-DRB3, HM13, HMBS, HMGB1, HMGB2, HMGB3, HMGN1, HMGN2, HMGN4, HMOX1, HMOX2, HNRNPA0, HNRNPA1, HNRNPA2B1, HNRNPA3, HNRNPAB, HNRNPC, HNRNPD, HNRNPDL, HNRNPF, HNRNPH1, HNRNPH2, HNRNPH3, HNRNPK, HNRNPL, HNRNPM, HNRNPR, HNRNPU, HNRNPUL1, HNRNPUL2, HOOK3, HP, HP1BP3, HPCAL1, HPR, HPRT1, HPX, HRG, HS1BP3, HSD17B10, HSD17B11, HSD17B12, HSD17B4, HSDL2, HSP90AA1, HSP90AB1, HSP90B1, HSPA12B, HSPA1B, HSPA4, HSPA5, HSPA8, HSPA9, HSPB1, HSPB6, HSPD1, HSPE1, HSPG2, HSPH1, HTRA1, HUWE1, HYOU1, IARS1, IARS2, ICAM1, IDE, IDH1, IDH2, IDH3A, IDH3B, IFI16, IFI30, IFI35, IFIT1, IFIT2, IFIT3, IGF2R, IGLL5, IKBIP, ILF2, ILF3, ILK, IMMT, IMPA1, IMPDH2, INF2, IPO4, IPO5, IPO7, IPO9, IQGAP1, IQGAP2, ISG15, ISOC1, IST1, ITGA1, ITGA2, ITGA3, ITGA5, ITGAM, ITGB1, ITGB2, ITGB3, ITIH1, ITIH2, ITIH3, ITIH4, IVD, JCHAIN, JPT1, JUP, KANK2, KANK3, KARS1, KCTD12, KDSR, KGD4, KHDRBS1, KHSRP, KIF5B, KLC1, KLKB1, KNG1, KPNB1, KRT1, KRT10, KRT18, KRT19, KRT2, KRT5, KRT7, KRT8, KRT85, KRT9, KTN1, LACTB, LAMA3, LAMA4, LAMA5, LAMB1, LAMB2, LAMB3, LAMC1, LAMC2, LAMP1, LAMP2, LAMTOR1, LAMTOR5, LANCL1, LAP3, LARS1, LASP1, LBP, LBR, LCN2, LCP1, LCP2, LDHA, LDHB, LEMD2, LETM1, LGALS1, LGALS3, LGALS3BP, LGALS9, LIMA1, LIMS1, LMAN1, LMAN2, LMCD1, LMNA, LMNB1, LMNB2, LMO7, LOC102724594, LONP1, LPCAT1, LPP, LRG1, LRP1, LRPAP1, LRRC47, LRRC57, LRRC59, LRRFIP1, LSM3, LSM4, LSM6, LSP1, LTA4H, LTBP2, LTF, LUC7L2, LUM, LXN, LYN, LYPLA1, LYZ, LZIC, M6PR, MACF1, MACROH2A1, MAN2B1, MANF, MAOA, MAOB, MAP2K1, MAP4, MAPK1, MAPK14, MAPK3, MAPRE1, MARCKS, MARCKSL1, MARS1, MAT2A, MAT2B, MATR3, MB, MBNL1, MCAM, MCFD2, MCTS1, MDH1, MDH2, ME2, MECP2, MESD, METAP2, MFAP2, MFGE8, MFSD1, MGLL, MGST1, MGST3, MICAL1, MIF, MLEC, MMP2, MMP9, MMRN1, MMRN2, MNDA, MOGS, MPDU1, MPI, MPO, MPP1, MPST, MRC1, MRC2, MRPL12, MSN, MST1, MT-CO2, MT2A, MTA2, MTAP, MTCH1, MTCH2, MTDH, MTHFD1, MTPN, MUC1, MVD, MVP, MXRA7, MYADM, MYH10, MYH11, MYH14, MYH9, MYL1, MYL6, MYL9, MYLK, MYO1B, MYO1C, MYO1F, MYO1G, MYOF, MZB1, NACA, NAE1, NAGK, NAMPT, NANS, NAP1L1, NAP1L4, NAPA, NAPRT, NAPSA, NARS1, NASP, NAXE, NCEH1, NCF2, NCF4, NCKAP1, NCLN, NCSTN, NDRG1, NDUFA7, NDUFAB1, NDUFB10, NDUFS3, NDUFV2, NEDD8, NEK9, NES, NEXN, NFKB1, NHERF1, NHERF2, NHLRC2, NIBAN1, NIBAN2, NID1, NID2, NIF3L1, NIPSNAP1, NIPSNAP3A, NIT1, NIT2, NME1, NME2, NMT1, NNMT, NNT, NONO, NOP2, NOP56, NPC2, NPEPPS, NPM1, NPNT, NPTN, NSDHL, NSF, NSFL1C, NT5C3A, NUCB1, NUCB2, NUCKS1, NUCLEOLIN, NUDC, NUDCD2, NUDT21, NUDT5, NUMA1, NUP155, NUTF2, OAS2, OAS3, OGDH, OGN, OLA1, OLFML1, OLFML3, OPA1, ORM1, ORM2, OSTC, OSTF1, OTUB1, OXCT1, OXSR1, P4HA1, P4HB, PA2G4, PABPC1, PABPC4, PACSIN2, PAFAH1B1, PAFAH1B2, PAFAH1B3, PAICS, PAIP1, PAK2, PALLD, PALM, PALM2AKAP2, PAPSS2, PARK7, PARP1, PARP14, PARP4, PARVA, PCBD1, PCBP1, PCBP2, PCK2, PCMT1, PCNA, PCOLCE, PCYOX1, PCYT1A, PDAP1, PDCD10, PDCD5, PDCD6, PDCD6IP, PDHA1, PDHB, PDIA3, PDIA4, PDIA5, PDIA6, PDLIM1, PDLIM2, PDLIM3, PDLIM5, PDLIM7, PDXDC1, PDXK, PEA15, PEBP1, PECAM1, PEPD, PFAS, PFDN1, PFDN2, PFDN5, PFDN6, PFKL, PFKM, PFKP, PFN1, PGAM1, PGD, PGK1, PGLS, PGLYRP1, PGLYRP2, PGM1, PGM2, PGM5, PGRMC1, PGRMC2, PHB1, PHB2, PHGDH, PHPT1, PICALM, PIGR, PIN1, PIP4K2A, PITPNA, PITPNB, PKM, PLA2G2A, PLAA, PLBD1, PLD3, PLEC, PLEK, PLEKHO2, PLG, PLIN2, PLIN3, PLOD1, PLOD3, PLP2, PLPBP, PLS1, PLS3, PLTP, PML, PMM2, PNP, PODXL, PON1, PON2, POR, POSTN, PPA1, PPA2, PPBP, PPCS, PPFIBP1, PPIA, PPIB, PPIL1, PPL, PPM1A, PPM1F, PPM1G, PPME1, PPP1CA, PPP1CB, PPP1CC, PPP1R12A, PPP1R7, PPP2CA, PPP2CB, PPP2R1A, PPP2R2A, PPP3CA, PPP3R1, PPP4C, PPP5C, PPP6R1, PRAF2, PRDX1, PRDX2, PRDX3, PRDX4, PRDX5, PRDX6, PRELP, PREP, PRKACA, PRKAR1A, PRKAR2A, PRKCD, PRKCSH, PRKDC, PRMT1, PRMT5, PROS1, PRPF19, PRPF8, PRPS1, PRTN3, PRX, PSAP, PSIP1, PSMA1, PSMA2, PSMA3, PSMA4, PSMA5, PSMA6, PSMA7, PSMB1, PSMB10, PSMB2, PSMB3, PSMB4, PSMB5, PSMB6, PSMB7, PSMB8, PSMB9, PSMC1, PSMC2, PSMC3, PSMC4, PSMC5, PSMC6, PSMD1, PSMD10, PSMD11, PSMD12, PSMD13, PSMD2, PSMD3, PSMD4, PSMD5, PSMD6, PSMD7, PSMD9, PSME1, PSME2, PSME3, PSMF1, PTBP1, PTBP2, PTGDS, PTGES3, PTGIS, PTGR1, PTK2, PTMA, PTMS, PTPA, PTPN1, PTPN11, PTPN6, PTPRC, PTRHD1, PTTG1IP, PTX3, PUDP, PURA, PURB, PXDN, PXN, PYCARD, PYGB, PYGL, QARS1, QDPR, QKI, QSOX1, RAB10, RAB11B, RAB13, RAB14, RAB18, RAB1A, RAB21, RAB27A, RAB2A, RAB31, RAB35, RAB3GAP2, RAB5A, RAB5B, RAB5C, RAB6A, RAB7A, RAB8A, RAB8B, RAB9A, RABGGTA, RAC1, RAC2, RACK1, RAD23A, RAD23B, RAE1, RALA, RALB, RALY, RALYL, RAN, RANBP1, RANBP3, RANGAP1, RAP1A, RAP1B, RAP2B, RARS1, RASIP1, RBBP4, RBM14, RBM39, RBM8A, RBMX, RBP4, RBPMS, RCC1, RCC2, RCN1, RDH11, RDX, RECQL, REEP5, RELA, RENBP, RETN, RETREG3, REXO2, RFTN1, RHAG, RHEB, RHOA, RHOC, RHOG, RHOT2, RIDA, RIGI, RNASE1, RNASE2, RNASE3, RNASE4, RNF213, RNH1, RNPEP, RNPS1, RO60, ROCK2, RPA1, RPA3, RPE, RPIA, RPL10, RPL10A, RPL11, RPL12, RPL13, RPL13A, RPL14, RPL15, RPL17, RPL18, RPL18A, RPL19, RPL21, RPL22, RPL23, RPL23A, RPL24, RPL26, RPL27, RPL27A, RPL28, RPL29, RPL3, RPL30, RPL31, RPL32, RPL34, RPL35, RPL35A, RPL36, RPL36A, RPL36AL, RPL37A, RPL38, RPL4, RPL5, RPL6, RPL7, RPL7A, RPL8, RPL9, RPLP0, RPLP1, RPLP2, RPN1, RPN2, RPS10, RPS11, RPS12, RPS13, RPS14, RPS15, RPS15A, RPS16, RPS17, RPS18, RPS19, RPS2, RPS20, RPS21, RPS23, RPS24, RPS25, RPS26, RPS27, RPS27A, RPS28, RPS3, RPS3A, RPS4X, RPS5, RPS6, RPS7, RPS8, RPS9, RPSA, RRAS, RRBP1, RSL1D1, RSU1, RTCA, RTCB, RTN3, RTN4, RTRAF, RUFY1, RUVBL1, RUVBL2, S100A10, S100A11, S100A12, S100A13, S100A16, S100A4, S100A6, S100A8, S100A9, S100P, SAA1, SAA4, SACM1L, SAMHD1, SAP18, SAR1A, SARNP, SARS1, SCAMP2, SCAMP3, SCARB2, SCCPDH, SCEL, SCFD1, SCP2, SCPEP1, SDHA, SDHB, SEC11A, SEC13, SEC16A, SEC22B, SEC23A, SEC23B, SEC23IP, SEC24C, SEC24D, SEC31A, SEC61A1, SEC61B, SEC62, SEC63, SELENBP1, SEPHS1, SEPTIN11, SEPTIN2, SEPTIN6, SEPTIN7, SEPTIN8, SEPTIN9, SERBP1, SERPINA1, SERPINA10, SERPINA3, SERPINA4, SERPINA6, SERPINA7, SERPINB1, SERPINB6, SERPINB9, SERPINC1, SERPIND1, SERPINF1, SERPINF2, SERPING1, SERPINH1, SET, SF1, SF3A1, SF3A2, SF3A3, SF3B1, SF3B2, SF3B3, SF3B5, SF3B6, SFN, SFPQ, SFTPB, SFXN1, SFXN3, SH3BGRL, SH3BGRL3, SH3GL1, SH3GLB1, SH3GLB2, SH3KBP1, SHMT1, SHMT2, SHTN1, SIRPA, SKP1, SLC1A5, SLC25A1, SLC25A11, SLC25A20, SLC25A22, SLC25A24, SLC25A3, SLC25A4, SLC25A5, SLC25A6, SLC27A3, SLC2A1, SLC2A3, SLC34A2, SLC3A2, SLC44A2, SLC4A1, SLC75A1, SLCO2A1, SLFN5, SLIRP, SLK, SLPI, SMC1A, SMC3, SMS, SMU1, SNAP23, SNAPIN, SNCA, SND1, SNRNP200, SNRNP70, SNRPA, SNRPA1, SNRPB2, SNRPC, SNRPD1, SNRPD2, SNRPD3, SNRPE, SNTB2, SNU13, SNX1, SNX12, SNX2, SNX3, SNX5, SNX6, SOD1, SOD2, SOD3, SORBS1, SORBS3, SORD, SP100, SPARC, SPARCL1, SPART, SPCS2, SPCS3, SPR, SPTA1, SPTAN1, SPTB, SPTBN1, SQOR, SRI, SRM, SRP14, SRP19, SRP54, SRP68, SRP72, SRP9, SRPRB, SRRT, SRSF1, SRSF10, SRSF11, SRSF2, SRSF3, SRSF4, SRSF6, SRSF7, SRSF9, SSB, SSBP1, SSR1, SSR3, SSR4, SSRP1, ST13, STAT1, STAT2, STAT3, STAU1, STEAP4, STIM1, STING1, STIP1, STK24, STMN1, STMN2, STOM, STOML2, STRAP, STT3A, STT3B, STX12, STX4, STX7, STXBP1, STXBP2, STXBP3, SUB1, SUCLA2, SUCLG1, SUCLG2, SUGT1, SULT1A1, SULT1A3, SUMF2, SUMO2, SUN2, SUPT16H, SURF4, SUSD2, SWAP70, SYK, SYNCRIP, SYNGR2, SYPL1, TACSTD2, TAGLN, TAGLN2, TALDO1, TANGO2, TAP1, TAP2, TAPBP, TARDBP, TARS1, TBCA, TBCB, TBL2, TBXAS1, TCEA1, TCIRG1, TCOF1, TCP1, TECR, TES, TF, TFAM, TFG, TFRC, TGFB1I1, TGFBI, TGM2, TGOLN2, THBS1, THEMIS2, THRAP3, THUMPD1, THY1, TIMM10, TIMM13, TIMM44, TIMM9, TIMP1, TIMP3, TINAGL1, TIPRL, TJP1, TJP2, TKT, TLN1, TM9SF2, TM9SF4, TMA7, TMBIM1, TMCO1, TMED10, TMED2, TMED4, TMED5, TMED7, TMED9, TMEM109, TMEM205, TMEM33, TMEM43, TMOD1, TMOD3, TMPO, TMSB10, TMT1A, TMX1, TNC, TNPO1, TNS1, TNXB, TOLLIP, TOMM22, TOMM40, TOMM70, TOP1, TOP2B, TOR1AIP1, TPD52, TPD52L2, TPI1, TPM1, TPM2, TPM3, TPM4, TPP1, TPP2, TPPP3, TPR, TPSAB1, TPT1, TRAP1, TRIM25, TRIM28, TRIP10, TSG101, TSLIG3B, TSN, TSNAX, TSPO, TST, TSTD1, TTC1, TTLL12, TTR, TUBA1C, TUBA4A, TUBA4B, TUBB, TUBB2A, TUBB6, TUFM, TUT4, TWF2, TXN, TXNDC12, TXNDC17, TXNDC5, TXNL1, TXNRD1, TYMP, U2AF2, UBA1, UBA2, UBA3, UBA5, UBA6, UBA7, UBAP2L, UBE2I, UBE2L3, UBE2L6, UBE2M, UBE2N, UBE2V1, UBE2V2, UBQLN2, UBR4, UBXN1, UCHL3, UFC1, UFL1, UFM1, UGDH, UGGT1, UGP2, UNC13D, UPF1, UPP1, UQCRB, UQCRC1, UQCRC2, UQCRFS1, UQCRH, UQCRQ, UROD, USO1, USP14, USP5, USP9X, UTRN, VAMP5, VAMP8, VAPA, VAPB, VARS1, VASP, VAT1, VBP1, VCAN, VCL, VCP, VDAC1, VDAC2, VDAC3, VIM, VPS26A, VPS29, VPS35, VPS4B, VSIG4, VSIR, VTN, VWA1, VWF, WARS1, WASHC5, WBP2, WDFY1, WDR1, WDR17, WFS1, XPNPEP1, XPO1, XPO7, XRCC5, XRCC6, YARS1, YBX1, YBX3, YKT6, YWHAB, YWHAE, YWHAG, YWHAH, YWHAQ, YWHAZ, ZC3HAV1, ZMPSTE24, ZNF207, ZYX
